Source: Rummagene, which extracts columns of genes from supplementary tables. Genes are given as human symbols even where the study used another organism, and not in the table's order.

Genes (6): TRAF6, TNFRSF11A, GAPDH, TNFSF11, BMP2, TNFRSF11B
Column: pbio.1001534.s010.docx-0-primer
Caption: [48]. Complementary DNA was PCR-amplified using the osteoblastic differentiation markers CBFA-1, OPG, and RANKL (**Tables S1**)  Primer sequences of RT-PCR, TMs, and the sizes of PCR products.(DOCX)  Click here for additional data file

Genes (5): GAPDH, TRAF6, TNFRSF11A, TNFSF11, TNFRSF11B
Column: pbio.1001534.s011.docx-0-primer
Caption: was PCR-amplified using the osteoblastic differentiation markers CBFA-1, OPG, and RANKL (Tables S1 and **S2**)  Primer sequences for osteoblast and osteoclast marker of real-time PCR.(DOCX)  Click here for additional data file

Paper: PMC3621676
